Paper: PMC6203212
Source: Rummagene, which extracts columns of genes from supplementary tables. Genes are given as human symbols even where the study used another organism, and not in the table's order.

Column: 12929_2018_Article_475.nxml--Gene_Alias
Caption: been tremendous progress in understanding the genetic background of cholestatic liver disease [39–43]. Table **1**  Differential diagnosis of jaundice caused by primary or secondary intrahepatic liver diseasesUGT1A1ATP8B1 (FIC1)ABCB11 (BSEP)ABCB4 (MDR3)SLCO1B1 (OATP1B1)/ SLCO1B3 (OATP1B3)ABCC2 (MRP2)JAG1VPS33BHSD3B7BAATCYP27A1ATP7BSERPINA1CFTRSLC25A13 (CITRIN)NPC1LIPATWNK (C10orf2), DGUOK, MPV17, POLG, BCS1L, RRM2B, SCO1, SUCLG1CLDN1PKD1, PKD2, PRKCSH, SEC63, PKHD1
Genes (12): CYP27A1, VPS33B, ATP7B, SERPINA1, UGT1A1, HSD3B7, BAAT, JAG1, LIPA, CLDN1, CFTR, NPC1
